Source: Rummagene, which extracts columns of genes from supplementary tables. Genes are given as human symbols even where the study used another organism, and not in the table's order.

Genes (11): BAG6 F7 GPANK1 F2 F5 F3 ATP5PF MSH5 CLIC1 PRB3 C6orf47
Column: 12911_2026_3672_MOESM2_ESM.docx-6-Unnamed_0; 12911_2026_3672_MOESM3_ESM.docx-4-Unnamed_0

Paper: PMC13587310
